Source: Rummagene, which extracts columns of genes from supplementary tables. Genes are given as human symbols even where the study used another organism, and not in the table's order.

Genes (942): KIFC1, COQ4, C19orf25, MYCBP, KCTD13, REXO4, YIPF3, AP1S2, RSL1D1, GPX1, BCL11A, C5orf34, ERP44, C4orf46, MLX, PDRG1, EIF2AK3, RTF2, PIGM, POLQ, CCDC82, RPS12, COG6, MIPEP, NAA20, KCTD11, RPF1, TPRG1L, ZNF665, FYRD1, AURKA, SDHC, AATF, ANKRD42, SULT1A2, LDAH, ZDHHC4, KICS2, C6orf120, ZDHHC7, KIF20B, INTS1, UBL7, BABAM1, ENDOV, MRPL52, ME2, DHTKD1, CDC27, ZSCAN25, LCMT1, LRSAM1, TTF1, AMN1, MEGF8, METTL3, IPO8, GATB, DLST, ZSCAN21, RRP15, LLPH, PRSS57, ZNF43, KIF14, ZNF572, CROT, TOGARAM1, ZNF134, KIF6, GTPBP4, ZNF7, SPCS3, WDR35, LAMA5, ITFG2, ZNF774, APC, PSMD8, NSUN5, ADAP2, ADH5, GLT8D1, NDUFB9, RNF25, EMG1, RBMX2, ALMS1, ZNF331, TRAF4, ASXL1, ZNF585A, CPTP, EIF2B1, SOCS7, ADAM21, ZFP62, ZNF623, HECW1, DIXDC1, FBXW11, PGAM5, ALDH1L2, PRKAG1, OSBPL11, ATF6B, C8orf76, TOP3B, GBA2, MUL1, GTF3C5, NTMT1, ATP5PD, ZNF324B, TIMM29, TMEM33, EIF3D, GTF2H2C, MCM5, OST4, NAXE, SYCE3, NPY4R2, ZNF486, EIF3M, MFN2, CMTR1, CAPS2, PLGRKT, CYTH2, USP48, CNBD2, TTC14, RALGAPB, CDC20, ARV1, ZBTB17, ZNF226, TNFRSF10D, TRAIP, H3Y1, FANCB, CHMP2A, NUCB2, TAF12, TMED3, BBS10, RPS9, UBE2V2, IMMT, RBM19, LIN37, CDC37L1, ARHGAP1, SPTAN1, SNRPE, TMEM186, ZNF347, MDH2, EPB41L5, ALG14, RPL27A, YJU2, NDOR1, PDE10A, SFT2D1, AP1B1, RBL1, IL10RB, SLC30A9, CARD8, MARS2, CSNK2A1, MAX, THAP10, PTK2B, PRAF2, AREL1, RIMOC1, MTMR14, SEC24C, G6PD, MTERF4, GMCL1, ZNF502, PHTF1, CSPP1, CEP95, P2RX4, PRRC2B, RHOT2, ZNF766, USE1, ENTPD7, FTH1, RPL18A, TRIM16, RNF185, RPS18, ZNRF2, KIF18A, SEC14L1, ZNF239, PDCD2, RBM34, SBNO2, EXOC1, NFATC2IP, PRDX5, SPATA25, MRPL43, DNAH7, RABL6, RPS20, PHKG2, GRK6, KCNK6, FAM237A, REDIC1, AP2S1, C8orf82, ZNF85, FSAF1, UBE2M, NAA35, GATD3, BCAS3, ARFIP1, NOL10, UBXN2B, ATP5MG, AFG1L, CFAP57, IDH3G, CSNK1G1, ZNF20, TMEM120A, ZNF675, DLGAP5, ZNF121, POLA1, ALYREF, SAR1A, MEAF6, POFUT2, HERC4, PARK7, POLDIP3, ALKBH1, MELK, GRID2IP, PHF5A, ZKSCAN7, FBXW8, FRS2, SPIDR, REELD1, CBX3, ZNF621, MCM4, CHLSN, MBD3L1, C19orf47, C19orf53, MCTS2, PHAX, NFXL1, DPH3, ACOT8, FAM91A1, SLC35E1, POLR2C, ERH, SNRPB2, SHLD3, ZNF776, TAF1A, UBXN6, STAMBP, MRPL53, SDR42E1, SFSWAP, ZNF728, COX10, WDR5B, ORC3, ZNF787, DNAJC5, SPOUT1, MARK3, NOM1, FAM32A, RIBC1, BTAF1, GCN1, MTX3, CENPU, CDKL4, ISLR2, ATP13A1, ZFP14, MAGEF1, GPATCH11, SUPT16H, TAF1, NEK7, MBD3L3, FLOT2, TCOF1, BLOC1S1, DHX36, MBD2, GTSE1, SLC75A1, NUP88, DPY19L3, WDFY2, GSTCD, YKT6, PDCL, UBE4A, DHX37, INTS4, ASCC2, C1orf74, GIN1, LRRCC1, HJURP, WDR44, MANBAL, KDM5C, CNTROB, DPH7, UTP3, ACAD10, MISFA, METTL2A, MCM3AP, BORCS5, ZFYVE27, POLR2M, SLC4A1AP, STMP1, MIIP, EMC4, ARPC1A, METRN, UQCC4, SLC26A8, FAM156A, YIPF4, AIMP2, PRRG2, CCDC85B, LIN7C, LRIF1, ZNF180, POC1A, A1CF, ANKRD18B, ZNF780A, TFG, MED8, COMMD8, SF3B4, TPX2, PPIL4, SCFD1, GATAD1, TAF1B, IDH3B, THAP1, SKAP1, COG7, CHD8, TRIM24, RPF2, SSR3, CUL9, ARAF, ATAD2, TRIM61, ATP6V1F, BRIX1, NUP54, MTRFR, DNAJC1, PSMD11, MTR, SNRPD1, RPL13A, ZNF680, RPS3A, DDX47, ZNF595, NPAP1, GSPT1, ZNF684, SFT2D3, DNLZ, CLNS1A, SETDB1, EPN1, CWC25, GCC1, LZIC, ZDHHC12, NGDN, LRRC47, PDHA2, ZNF578, H1-0, ALG10B, ZKSCAN3, CENPC, ZNF506, FBXL8, SENP5, TNRC6B, IMPA1, ANKRD31, FBXL12, ADPRS, DMAP1, KBTBD4, TFIP11, MTX2, CFAP298, PRPF6, C12orf60, APTX, WASL, EPS8, RFX3, IGHMBP2, DBR1, ANKRD24, CYB5R4, SGTA, RNF216, HIGD2A, MTA2, PPP4C, CSNK1G3, RIC3, TTPAL, DIPK2A, NEDD1, KRABD2, HAPLN2, ABITRAM, EAF1, KHDC4, EDEM3, RRAGA, POM121, VPS25, ERGIC2, UQCC1, RPS21, TBC1D22A, ABTB1, EXOC3, CLEC16A, FBXO15, COA4, POLDIP2, RABL2B, DERL1, MRPS16, PSMB7, TTC17, UGGT1, PAFAH1B2, ALKBH4, CPSF7, PRR13, SDHAF3, COA5, USP16, PCTP, MICOS10-NBL1, IPPK, COPG1, C21orf58, PPP1R16A, ACTR2, TOLLIP, TIMM10, GOSR1, KNTC1, PGM2, BUB3, ANKS3, ETV7, TEDC2, MRPL3, CCDC15, ELOF1, SERINC3, UBE2N, VAPB, FLAD1, ZNF334, AMPD1, RBM45, TARS2, SYVN1, ATP6V0D1, TYK2, SECISBP2, CDCA5, ACAA1, PSMC6, SEC16A, ZFP69, DOCK4, PIDD1, AP1M1, TMEM128, LYSMD4, ZBTB26, POM121C, AHCTF1, PPIH, JMJD8, MRPL58, ZNF138, METTL2B, ELAC2, WASHC3, AUP1, JAK1, CTR9, C1orf52, FIBP, RPL31, NTPCR, COA6, RIOK3, CEP162, C17orf100, ACP2, VPS37B, PSRC1, TMEM67, DPP8, CFAP61, MTRF1, HSPB6, DXO, ERVK3-1, PRMT3, ZNF723, ZNF184, NEDD9, SERPINB8, FOXRED1, CHUK, PSMC3IP, PRKAB1, KXD1, RBM28, LSM3, DNAAF5, WDR55, GOLT1A, NTHL1, MRPS12, PSMD7, G2E3, COMMD2, RPS4X, ZNF717, MINDY3, MRPS23, ZNF549, GALNS, MED6, MSANTD4, MARCHF3, DPM3, RBAK, STARD3, MTIF2, ARIH2, GOLT1B, GMPR2, ASXL2, SSR2, CDC23, COX8A, ZNF525, SRP19, HMBS, RPS6KB2, CTDSPL2, ZBTB6, FADD, SMPDL3B, KIAA2013, DNAI7, ARHGDIA, AP5B1, NOL7, ZNF778, POLL, RPL29, HTATIP2, EYA3, CLBA1, HSP90B1, GNA12, ANKS1A, PSMC3, PSME3, PLEKHM1, COQ10B, DPM2, TOR1AIP2, TSSC4, ATG2B, UBLCP1, JOSD2, SPTLC1, FBXO38, RPL32, NSMCE1, ALKBH2, ADGRE3, C1GALT1C1L, MBTPS2, OSTC, ZBTB40, FBXO46, SNAPC4, POLR1E, RPS7, GANAB, BKGD, GOLM2, TAF1C, ATR, XKR5, NOC3L, NUDT6, ZW10, GABARAPL2, FBXW10B, FDPS, CCDC117, EIF3G, STK4, ZNF561, ERV3-1, STIM2, SCGB2B2, ASPH, ZNF70, NUB1, GPATCH2L, RAB11FIP1, MAN2B2, TCTN3, FRG1, NDUFAF8, SMUG1, BRF2, ANKRD54, ZFYVE1, CYB561D2, CRTC2, RPL37, SLC35F5, CTTNBP2NL, TIMMDC1, COG4, LAS1L, BOD1L1, DUS3L, MCMBP, NDUFB7, RAD9A, TMEM230, CHMP1A, LEPROTL1, DDOST, METTL18, CALU, NUBP2, SHKBP1, H1-6, ERLIN2, DIAPH3, EIF1B, SRP14, ATP5MK, RMC1, GDAP2, POLM, PDCD10, ANKRD18A, ZNF677, PNPLA4, CNPY3, FBXO32, SCAMP2, BRI3, JKAMP, SLC35H1, RPS6, ERCC4, PSMD12, NPW, PPID, FRRS1, SNRPA1, PPIL2, GATA3, TMTC2, POU2AF1, TRMT11, CCNB1, RPS27, MAP3K7, TMEM82, MCRS1, ZNF845, ZNF880, ALKBH3, MFN1, FAM114A2, ANKRD49, RABEPK, NT5C, FATE1, ACOX3, BLZF1, SLC20A2, DPH2, ZNF470, ATP8B3, OTUD5, CENPQ, FBXW9, SPATA2, NUP50, TMUB2, GIT2, TSG101, TMUB1, C15orf40, ALG10, CFAP36, LTV1, MOSPD3, UGGT2, TOMM22, ABRAXAS2, SLC25A14, LYSMD1, RRP36, TYW1B, ZNF324, MRPL16, SETD6, COMMD4, NIF3L1, CORO7, METTL14, GSTZ1, YAE1, ACLY, ZSCAN5B, RPL34, MINDY1, BRD9, XKR6, CPT2, FDX1, HELB, MON2, DUS1L, PIK3C3, PLBD2, DOCK6, EMID1, TPRKB, MRPS21, PRPF19, TAF13, COG3, ZC3H18, LRRC55, RSPH1, C11orf24, FICD, ABRA, SYF2, DDX18, LRRC46, RPL21, EIF2A, GNPDA1, CYB561D1, SEC23B, MRPL20, GPR137, PLPBP, EIF5A2, ERGIC3, CCDC25, FAM8A1, DMWD, CHERP, SNAPC5, CHCHD2, RNF168, GTF2A2, INO80B, ZMPSTE24, RPS10, CCT2, ZC2HC1C, DNAI4, OGG1, RPE, DCAF4, DELE1, GATM, HNRNPA3, MAK16, CINP, PCGF1, EME1, SMIM8, PTGES3L, CSTF2, GYG2, SDR39U1, EFCAB6, DECR1, COG8, MRPS31, UQCRFS1, ZNF160, DNTTIP1, BLOC1S4, NELFE, RSL24D1, GAPVD1, FBXL18, CAMKMT, SLC38A6, WDR36, RECQL5, MAGED1, SLFN12, FAM228B, PARS2, ZNF407, SLC30A6, TTC4, VAMP3, SHLD1, PEX39, ZNF384, ERCC5, TINF2, DHX16, COX14, ADAT1, ZNF12, LTAP1, ATG3, SLC38A10, PER1, HARS1, ZNF599, CYBC1, OGFOD2, UBA52, MIEN1, RPL11, CHMP4B, BMS1, EDEM2, IQGAP1, IFT20, ITGB5, BIN3, CXCL1, OTUD7B, ZNF229, SASS6, BCDIN3D, TRMT10C, CD2BP2, APMAP, DIDO1, PDPK1, ZNF805, MTF1, FCHSD1, C8orf48, ZNHIT6, PLRG1, SIK2, BCCIP, ZNF266, NUDCD3, HAUS6, UBE2V1, UCK1, ADAM2, RPRD1B, COX5B, NDUFAB1, ZNF678, GNPTG, PPP1R21, C2CD3, UMAD1, RBM22, SERBP1, RCC1, NAXD, ULK4, FAM47A, ZCRB1, DR1, RBSN, NR2C2AP, LYPD5, C2orf81, RPS14, RIT1, CWC15, IL17RA, RPS6KC1, BUD13, CIPC
Column: pnas.2310854121.sd02.xlsx-TTCCGG_genes_968-gene_name

Paper: PMC10823218
